Paper: PMC12064684
Source: Rummagene, which extracts columns of genes from supplementary tables. Genes are given as human symbols even where the study used another organism, and not in the table's order.

Column: 43856_2025_829_MOESM2_ESM.pdf-1-ADGRA1_Epitope_3_N
Genes (11): IL16, RETN, CXCL1, CXCL3, CTSA, IL1A, IL6, COPS3, COPS2, SHISA7, RARRES2

Column: 43856_2025_829_MOESM2_ESM.pdf-3-IL-23
Genes (10): IL5, CCL3, CX3CL1, IL17F, IL13, CXCL5, CCL11, ADAMTS13, IL22, LTA

Column: 43856_2025_829_MOESM2_ESM.pdf-4-LIF
Genes (6): TSLP, TNFRSF9, EPO, KITLG, CSF3, IL11
